Paper: PMC6388961
Source: Rummagene, which extracts columns of genes from supplementary tables. Genes are given as human symbols even where the study used another organism, and not in the table's order.

Column: ott-12-1333.nxml--Item
Genes (7): BRAF H3-3A H3C2 IDH1 IDH2 MGMT TERT
